Gene lists read by software from the paper's tables and supplementary files (Rummagene). Names were converted to human gene symbols, whatever the organism studied; row order is not kept.

Genes (264): A2M, ABCA7, ACP2, ACTB, ACTN1, ADAM12, ADAM15, ADRB2, AGPS, ALK, BSG, BST2, BTLA, C4BPB, C5AR1, CA12, CASP7, CCR6, CCR9, CD163, CD2, CD22, CD28, CD300E, CD36, CD38, CD3D, CD3G, CD47, CD52, CD53, CD59, CD70, CD79B, CD82, CD8A, CD93, CD96, CD99, CDC50A, CDCP1, CDH13, CFH, CHST11, CHST6, CLCN2, CLDND1, CLEC2B, CLEC2D, CNR2, CNTN1, CNTNAP2, COL11A1, COL14A1, COL1A2, COL6A2, CP, CR1, CRTAM, CTLA4, CTSC, CXADR, CXCL16, CXCR3, CXCR4, CXCR6, CYSLTR1, DCBLD2, DCN, DMXL2, DPP4, DSC2, DSG2, ELOVL4, EMB, EMP1, EMP2, ENPP1, ENTPD7, EPHA1, EXTL3, F5, FAS, FASLG, FBN1, FCRL2, FCRL3, FCRL5, FLT4, FRAS1, GAPDH, GBA1, GDPD5, GGCX, GGT1, GGT5, GGT7, GPNMB, GPR65, GPRC5A, GREM1, GXYLT1, GYPA, GYPC, GZMH, HEG1, HEXA, HHIP, HMCN1, HMMR, HSD17B2, HYOU1, IDH2, IFNAR2, IGF2R, IGFBP3, IL10RB, IL17RD, IL1RAP, IL27RA, IL2RG, IL7R, ITGA10, ITGA2, ITGA3, ITGA5, ITGA6, ITGAE, ITGB1, ITGB8, ITPR3, JAM3, KIAA1549, KIT, KLRB1, KLRD1, LAG3, LAMB3, LGMN, LIFR, LILRA2, LIPG, LMAN2, LMNA, LRP1B, LRP2, LRRC8C, LTBP1, LTBR, LZTFL1, M6PR, MAL, MAN2A2, MFAP5, MFNG, MMRN1, MYL6B, NAALADL2, NCAM1, NCAM2, NEGR1, NT5E, NTRK3, P2RY8, PCBP3, PCDH15, PCDH7, PCDH9, PCYOX1, PDCD1, PFN1, PI16, PIGT, PLA2R1, PLOD2, PLXNA2, PLXNA4, PMEPA1, PPIB, PPM1L, PRELP, PRNP, PROCR, PROM1, PRSS23, PTCH1, PTGER2, PTGIR, PTK7, PTPRB, PTPRG, PTPRK, PTPRM, PTPRS, PTPRZ1, RALY, RNF130, RNF149, RYK, RYR3, S1PR3, S1PR4, S1PR5, SCARA3, SCN2A, SELE, SELL, SELPLG, SEMA4A, SEMA4C, SERPINE2, SIGLEC8, SIRPB1, SIRPG, SLAMF1, SLAMF7, SLC39A14, SLC5A1, SLC6A11, SLC7A5, SLC9A9, SLIT2, SNRPD2, SORCS1, SORL1, SPPL2A, ST3GAL6, ST8SIA4, STEAP4, TAGLN2, TFPI, TGFBR2, THSD4, TLL2, TLR10, TLR3, TM2D1, TM9SF1, TMEM179B, TMEM181, TMEM63A, TMIGD2, TNFRSF10D, TNFRSF13C, TNFRSF21, TNFRSF25, TNFRSF9, TNFSF10, TOR3A, TPI1, TRHDE, TSPAN15, TXNDC15, TYRO3, UGGT2, UGT8, UQCRC2, VAMP5, VCAN, VDAC1, VDAC2, VNN1, YWHAQ, ZNF844
Column: ADVS-8-2102778-s001.xlsx-Sheet_1_-_CeD_tetp_vs_tetn_DE_T-Tet_versus_Tet-_differentially_expressed_cell_surface_genes
Caption: Despite sparse symptoms from the oral gluten challenge (Figure **S1**)  Supplemental Table 1  Click here for additional data file

Genes (269): A2M, ABCA7, ACP2, ACTB, ACTN1, ADAM12, ADAM15, ADRB2, AGPS, ALK, BSG, BST2, BTLA, C4BPB, C5AR1, CA12, CASP7, CCR6, CCR9, CD163, CD2, CD22, CD28, CD300E, CD36, CD38, CD3D, CD3G, CD47, CD52, CD53, CD59, CD70, CD79B, CD82, CD8A, CD93, CD96, CD99, CDC50A, CDCP1, CDH13, CFH, CHST11, CHST6, CLCN2, CLDND1, CLEC2B, CLEC2D, CNR2, CNTN1, CNTNAP2, COL11A1, COL14A1, COL1A2, COL6A2, CP, CR1, CRTAM, CTLA4, CTSC, CXADR, CXCL16, CXCR3, CXCR4, CXCR6, CYSLTR1, DCBLD2, DCN, DMXL2, DPP4, DSC2, DSG2, ELOVL4, EMB, EMP1, EMP2, ENPP1, ENTPD7, EPHA1, EXTL3, F5, FAS, FASLG, FBN1, FCAR, FCRL2, FCRL3, FCRL5, FLT4, FRAS1, GAPDH, GBA1, GDPD5, GGCX, GGT1, GGT5, GGT7, GPNMB, GPR65, GPRC5A, GREM1, GXYLT1, GYPA, GYPC, GZMH, HEG1, HEXA, HHIP, HLA-DQA1, HMCN1, HMMR, HSD17B2, HYOU1, IDH2, IFNAR2, IGF2R, IGFBP3, IL10RB, IL17RD, IL1RAP, IL27RA, IL2RG, IL7R, ITGA10, ITGA2, ITGA3, ITGA5, ITGA6, ITGAE, ITGB1, ITGB8, ITPR3, JAM3, KIAA1549, KIT, KLRB1, KLRD1, LAG3, LAIR1, LAMB3, LGMN, LIFR, LILRA2, LILRB4, LIPG, LMAN2, LMNA, LRP1B, LRP2, LRRC8C, LTBP1, LTBR, LZTFL1, M6PR, MAL, MAN2A2, MFAP5, MFNG, MMRN1, MYL6B, NAALADL2, NCAM1, NCAM2, NCOR2, NEGR1, NT5E, NTRK3, P2RY8, PCBP3, PCDH15, PCDH7, PCDH9, PCYOX1, PDCD1, PFN1, PI16, PIGT, PLA2R1, PLOD2, PLXNA2, PLXNA4, PMEPA1, PPIB, PPM1L, PRELP, PRNP, PROCR, PROM1, PRSS23, PTCH1, PTGER2, PTGIR, PTK7, PTPRB, PTPRC, PTPRG, PTPRK, PTPRM, PTPRS, PTPRZ1, RALY, RNF130, RNF149, RYK, RYR3, S1PR3, S1PR4, S1PR5, SCARA3, SCN2A, SELE, SELL, SELPLG, SEMA4A, SEMA4C, SERPINE2, SIGLEC8, SIRPB1, SIRPG, SLAMF1, SLAMF7, SLC39A14, SLC5A1, SLC6A11, SLC7A5, SLC9A9, SLIT2, SNRPD2, SORCS1, SORL1, SPPL2A, ST3GAL6, ST8SIA4, STEAP4, TAGLN2, TFPI, TGFBR2, THSD4, TLL2, TLR10, TLR3, TM2D1, TM9SF1, TMEM179B, TMEM181, TMEM63A, TMIGD2, TNFRSF10D, TNFRSF13C, TNFRSF21, TNFRSF25, TNFRSF9, TNFSF10, TOR3A, TPI1, TRHDE, TSPAN15, TXNDC15, TYRO3, UGGT2, UGT8, UQCRC2, VAMP5, VCAN, VDAC1, VDAC2, YWHAQ, ZNF844
Column: ADVS-8-2102778-s001.xlsx-Sheet_1_-_CeD_tetp_vs_tetn_DE_T-Unnamed_3
Caption: Despite sparse symptoms from the oral gluten challenge (Figure **S1**)  Supplemental Table 1  Click here for additional data file

Paper: PMC8564461
